Source: Rummagene, which extracts columns of genes from supplementary tables. Genes are given as human symbols even where the study used another organism, and not in the table's order.

Genes (43): CHRNA1, AGRN, PI4KA, FHL1, MYH8, CAPN3, SCN4A, ACTA1, KLHL41, SYNE2, DAG1, SNAP25, EMD, CFL2, SLC18A3, MUSK, POMT2, CHRNE, MYH2, GMPPB, FLNC, DNAJB6, PLEC, NEB, DPAGT1, HNRNPDL, LAMP2, ITGA7, SGCB, LIMS2, POMGNT2, LRP4, COL6A3, TOR1AIP1, BAG3, COL13A1, TNNT1, ANO5, TMEM43, TRAPPC11, UBA1, CNTN1, VPS33B
Column: 10-1055-s-0044-1790245-s2400066.pdf-0-Gene

Genes (43): COLQ, ERBB3, POMK, CAV3, CNTNAP1, MYH3, FKRP, LMNA, ADCY6, SELENON, RAPSN, B3GALNT2, VCP, BIN1, KBTBD13, SLC35A3, SGCD, RXYLT1, CHRNG, ORAI1, GNE, LARGE1, DYSF, GFPT1, CHAT, MYBPC1, TNNT3, ALG14, DNM2, PIEZO2, TRIM32, DES, CHRNB1, ZBTB42, POGLUT1, TPM2, COL6A1, ISCU, LAMA2, MYOT, SPEG, SYT2, MEGF10
Column: 10-1055-s-0044-1790245-s2400066.pdf-0-Gene_1

Genes (42): PABPN1, MYH7, FKTN, COL6A2, DMD, CHRND, SGCG, LDB3, COL12A1, CRPPA, TTN, TPM3, KLHL40, POMT1, MYF6, ALG2, PIP5K1C, POMGNT1, NALCN, ECEL1, SYNE1, HNRNPA2B1, CHKB, SMCHD1, ADGRG6, FBN2, GLE1, MTM1, CCDC78, LMOD3, CRYAB, VIPAS39, POPDC1, TNNI2, RYR1, LAMB2, TCAP, B4GAT1, DOK7, TNPO3, SGCA, CHST14
Column: 10-1055-s-0044-1790245-s2400066.pdf-0-Gene_2

Paper: PMC11377103
